Source: Rummagene, which extracts columns of genes from supplementary tables. Genes are given as human symbols even where the study used another organism, and not in the table's order.

Genes (685): ACADVL ACAP3 ACBD4 ACKR3 ACTG1 ACTMAP ACTR1A ADAMTS4 ADCY5 ADGRB3 ADGRG1 ADGRL1 AFAP1 AFDN AHDC1 AKAP8L AKT1 ALDOA ALKBH5 ALOXE3 AMER2 ANKHD1 AP1S2 APC2 APEX1 ARHGAP21 ARHGAP33 ARHGEF10L ARHGEF17 ARHGEF2 ARHGEF40 ARID1A ARID1B ARID3B ARID4B ARK2C ARL16 ARPP21 ARRDC3 ARRDC4 ARX ASCL1 ATOSA ATP1A3 ATP1B2 ATP6AP1 ATP6V0B ATP6V1F ATRIP AXIN2 BACC1 BAD BAG6 BAHD1 BANP BASP1 BAZ2A BCAN BCAP31 BCL11A BCL11B BCL6 BCOR BET1L BICRA BICRAL BMPR2 BPHL BRD2 BRD3 BRF1 BRINP2 BRINP3 BRSK2 C15orf40 C21orf58 C6orf47 C6orf62 C8orf58 CACNA1G CACNB1 CACNG4 CALM2 CALM3 CAMK2N1 CAPRIN1 CASKIN2 CBARP CBX2 CBX3 CBX4 CBX5 CBX8 CCDC106 CCDC12 CCND2 CCNE2 CCNG2 CD2BP2 CDC42EP4 CDC42SE1 CDC6 CDC73 CDCA4 CDCA7 CDH11 CDH2 CDK13 CDK2AP1 CDKN1B CDO1 CDT1 CELF2 CELF3 CELF4 CELSR2 CELSR3 CES2 CFAP61 CHD2 CHD3 CHD9 CIC CILK1 CIPC CLK3 CLVS2 CORO1C CORO2B COXFA4L2 CPEB4 CRIP1 CRMP1 CSNK1E CSPG5 CTBP1 CTBP2 CTDSP1 CTNNA1 CTSW CUTA CXCR4 CXXC5 CYTH1 CYTH2 DACT1 DAPK1 DBI DBN1 DCAF16 DCHS1 DCLK2 DCLRE1A DDIT3 DDR1 DDX3X DEXI DHDDS DIDO1 DIPK1B DISP3 DLGAP4 DLL1 DLX1 DLX6 DOCK3 DPF1 DPYSL2 DPYSL3 DRAXIN DSCAML1 DUSP1 DUSP10 DVL2 DYNC1H1 EEF1D EEIG1 EFNA2 EFNA3 EFNB1 EFNB2 EFS EIF1AD EIF4A1 ELAVL4 ELOC EMX2 ENO2 EPHA4 EPHA5 EPHB3 ERF ETV1 EXOC8 FADS2 FAM110A FAM20C FAM219A FAM222A FBXL16 FBXL19 FBXL3 FBXO16 FBXO5 FDFT1 FEM1C FEZF1 FEZF2 FGD3 FGF9 FGFR2 FKBP2 FKBP7 FLNA FLRT2 FOXG1 FOXN3 FOXO3 FOXO6 FOXP1 FOXP4 FRAT2 FSCN1 FZD2 FZR1 GABBR1 GAD1 GAD2 GADD45G GAS2L3 GCC1 GEMIN7 GFER GIT1 GLCCI1 GLI3 GLYCTK GMPPA GMPR2 GNA13 GNAI2 GPBP1 GPC1 GRAMD1A GRIK3 GSE1 GSK3A GSK3B GSX2 H1-0 H1-4 H2AC25 H3-3A HAPSTR1 HDGF HERPUD2 HES1 HES4 HEXB HEXD HMGCS1 HNRNPD HNRNPDL HNRNPH1 HNRNPK HNRNPL HS6ST1 HSP90AA1 HSPA1B HSPA8 HSPD1 HUNK HYAL2 ID2 IER5 IGF2BP3 IGFBP5 IGSF9B INA INF2 ING1 INHBB IQCN IRF2BPL IRS1 IRS2 ISLR2 JOSD1 KAT5 KCNA2 KCNA3 KCNC3 KCNH2 KCNQ2 KDM6B KIF21B KIF3C KIF5A KIF5B KIRREL3 KITLG KLF13 KLF16 KLF7 KLHL21 KLHL28 KMT2A KMT2D KMT5B LASP1 LDB1 LDB2 LDLRAD4 LFNG LHX6 LIMD1 LIMD2 LIPG LLGL1 LMBR1L LMF1 LMO3 LMO4 LOXL1 LRP1 LRP8 LRRC56 LRRC73 LRRN1 LSM14A LSM7 LTBP3 LTBP4 MACF1 MAF MAFB MAN2B1 MAP1B MAP3K11 MAP4K4 MAP7D1 MAPK7 MAST3 MATCAP1 MAZ MBD1 MC1R MCM7 MED24 MEF2D MEIS1 MEIS2 MEPCE MEST METRN MEX3B MFHAS1 MIDN MLLT1 MMP16 MN1 MORF4L1 MSI1 MSI2 MTCL2 MTCL3 MTSS1 MTSS2 MXD4 MXI1 MYCBP2 MYL6B MYO1C MYRF MYT1 MYT1L NAB2 NARF NAV1 NCAPD2 NCKIPSD NDOR1 NEDD4L NFIA NFIB NFIX NKX2-2 NME3 NNAT NOL4 NOTCH1 NPAS3 NR1H2 NR2E1 NR2F1 NR2F2 NR3C1 NRARP NRXN1 NRXN2 NRXN3 NSD3 NT5DC2 NTRK2 NUAK1 NUMBL NUP160 NXPH1 NXPH4 OAZ1 OGA OLIG2 ONECUT2 OSBPL5 OTUB1 OTX1 OVOL3 P4HTM PANK2 PANK4 PANX1 PARP1 PAX6 PBX1 PBX2 PBX3 PCDH1 PCDH17 PCDH19 PCDH7 PCDH8 PCDH9 PCDHGA12 PDE10A PDE4B PDE4DIP PDGFA PDGFRA PDGFRB PDZRN3 PEA15 PELI2 PHACTR3 PHC2 PHF12 PHF21B PHLPP1 PHYHIPL PIK3R3 PIM1 PLCG1 PLEKHH3 PLEKHO1 PLK2 PLPP3 PLXNA2 PLXNB2 PMEPA1 PNKP PNMA1 PNMA2 PODXL2 POLDIP3 POLR2A POU2F1 POU3F2 POU3F4 PPP1R15B PPP1R18 PPP2R5D PRKACA PROX1 PRP4K PSMC5 PSMD11 PSMG4 PTBP1 PTCH1 PTEN PTGR3 PTMA PTMS PTPRN2 PUF60 PUM1 PXYLP1 QKI RAB10 RAB25 RAB34 RAB40C RAB8B RABL6 RAC3 RAI1 RALGAPA2 RALGDS RAP2A RAP2B RARA RBFOX2 RBM38 RBM4 RBM4B RERE RFX4 RGMA RGMB RHBG RHOF RND3 RNF13 RNF167 RNF26 RNPEPL1 ROBO2 RPUSD1 RRM1 RTN2 RTN4 RUNDC3A RUNX1T1 RUSC1 RXRA RXRG SALL1 SALL3 SAMD14 SAP30 SBK1 SERINC5 SETBP1 SF1 SF3B1 SFPQ SH3BP4 SHB SHC1 SIGMAR1 SIN3A SIX3 SIX5 SKI SKIDA1 SLBP SLC1A4 SLC32A1 SLC34A3 SLC39A6 SLC39A7 SLC3A2 SLC6A1 SLCO5A1 SLIT1 SLITRK1 SMAD7 SMARCD1 SNAP47 SND1 SNN SNTG1 SNX15 SNX32 SNX5 SOS1 SOX4 SOX5 SOX9 SP1 SP4 SP8 SPEN SPRED2 SQSTM1 SRRM2 SRRM4 SRSF3 SRSF7 SSBP4 ST18 STK39 STMN1 STMN2 STUB1 STX16 SYPL2 SYT11 TBC1D14 TBC1D16 TCF12 TCF4 TCF7L2 TEAD1 TEKT2 TET3 TGIF1 THTPA TIAM2 TLE1 TLE3 TLE5 TMEM151B TMEM179 TMEM200C TMPO TMSB4X TMTC4 TMUB2 TNFSF13 TNK2 TNRC18 TNRC6B TNS2 TOP2B TOP3A TOX3 TP53I11 TP53INP1 TPRN TRA2B TRAPPC1 TRIB2 TRIM2 TRIM28 TRIM8 TRIO TRIR TSC22D1 TSC22D2 TSPAN31 TSPAN9 TSPYL4 TTYH3 TUBA1A TUBA1C TUBB TUBB2B UBTF UFD1 UNC45A USB1 USP22 USP5 USP7 VASH1 VAX1 VCP VCPIP1 VEZF1 VPS36 VPS4A VPS51 WDR73 WNT5A YIF1A YWHAQ YWHAZ ZBTB16 ZBTB18 ZBTB22 ZBTB7B ZC3H12C ZC3H4 ZCCHC14 ZEB2 ZFHX3 ZFHX4 ZFP36 ZFP36L1 ZFP36L2 ZFP41 ZFTRAF1 ZMIZ1 ZNF292 ZNF324 ZNF34 ZNF503 ZNF532 ZNF628 ZNF646 ZNF703 ZNF704 ZSCAN1 ZSCAN29 ZSWIM6
Column: NIHMS1653552-supplement-Table_S5.xlsx-Brain-H3K4me3
Caption: by these approaches across different tissue types reveals largely non-overlapping gene sets (Figure 4B; **Table S5**)

Genes (404): ABLIM2 ABLIM3 ABR ACTA1 ACTR5 ADAM33 ADORA1 ADRA2C AGAP2 ALDH1A2 ALDH1A3 ALX4 AMOT ANK1 ANKRD1 ANO1 ARB2A ARHGAP29 ARHGEF7 ARX ASB10 ASB2 ASS1 ATOH8 AUTS2 B4GALNT1 BCOR BHLHE41 BMI1 BMP4 BMP6 BTNL9 BUB3 C10orf71 C1QA C1QB C1QC C1QTNF1 CA4 CACNA1H CACNA1S CACNA2D3 CACNG6 CAMK2B CAMK2N1 CAMTA1 CASZ1 CBFA2T3 CBX8 CCM2L CD40 CDH22 CELF2 CFAP46 CFAP61 CHRND CHST15 CLCN4 CLIC6 CLYBL CNTFR COL12A1 COL15A1 COL4A1 COL4A2 COL6A3 CPLX1 CRHR1 CRISPLD2 CRLF1 CRTAC1 CXCL14 CYP26B1 DAB2IP DDN DES DGKG DIO3 DLGAP4 DLK1 DLL1 DLL4 DMRT2 DMTN DOK7 DPYSL2 DUSP4 DYSF EBF1 EBF2 EBF3 ECEL1 EDN3 EEF1A2 EFNB1 EGFLAM EGR3 EML1 EMX2 EN1 EN2 EPAS1 ERG ESRRB ETS1 ETV5 FAM120B FAM43B FBLN2 FGD5 FGF13 FHOD3 FLI1 FLT1 FOXC1 FOXF2 FOXL1 FOXP4 FRMD4A FRMPD1 FXYD6 GADD45G GALNT18 GATA2 GATA3 GATA6 GBX1 GDNF GFRA1 GMDS GNAL GNAS GSC HES4 HEY2 HLA-B HLA-G HLX HMCN2 HOXA10 HOXA11 HOXA7 HOXA9 HOXB3 HOXC10 HOXC11 HOXC13 HOXC4 HOXC5 HOXC6 HOXC8 HOXC9 HOXD3 HOXD4 HOXD8 HOXD9 HPCAL4 HSF4 HSPA12A IFITM10 IGF2 IGFBP5 INHBB INPPL1 INS-IGF2 IQSEC1 IQSEC2 IRX3 IRX5 IRX6 ISLR2 ITPKA JCAD JPH1 JPH2 KCNB1 KCND3 KCNJ12 KCNK3 KCNMA1 KCNN3 KCNQ1 KCNT1 KIAA1217 KLHL29 LBX1 LDB3 LHFPL6 LHX6 LIFR LINGO1 LMO1 LMO2 LONRF3 LPIN1 LRRC38 MACROD1 MAFA MAFB MAPT MECOM MEIS1 METAP1D MID2 MLXIPL MN1 MSX1 MSX2 MT1A MT1G MT1M MT1X MTMR9 MXI1 MYBPC2 MYF6 MYH14 MYH6 MYH7 MYO18B MYOD1 MYOM2 NAV2 NDRG2 NDRG4 NES NEURL1 NFATC1 NFIB NFIC NFIX NGFR NKX3-1 NOS1 NPPC NPTX1 NPTX2 NR2F1 NR2F2 NRAP NRG2 NRN1 NRXN2 NT5C1A NTF4 NTN1 NTRK1 OBSCN OLFM1 OLIG1 OSR1 OSR2 PANK4 PAX3 PAX7 PAX9 PCDH1 PCDHGA1 PCDHGA10 PCDHGA11 PCDHGA12 PCDHGA2 PCDHGA3 PCDHGA5 PCDHGA6 PCDHGA7 PCDHGA8 PCDHGB1 PCDHGB2 PCDHGB4 PCDHGB6 PCDHGB7 PCDHGC3 PCDHGC4 PDE2A PDE4A PDE4DIP PDGFB PDGFRA PDIA6 PDLIM3 PEAR1 PEBP4 PERM1 PGM5 PITX2 PITX3 PKNOX2 PMP22 POLG PPARGC1A PPFIA4 PPIE PPP1R14C PPP1R1A PPP2R2C PRKAG1 PRKAG2 PROX1 PRRT4 PRRX1 PTH1R PTP4A3 PTPN3 PTPRN2 QSOX2 RAI2 RBBP7 RBFOX1 RBM20 REEP1 RGMA RING1 RNF220 ROBO3 RORA RPF1 RSPO3 RSRC1 RTN4RL1 RUNX1 RXRG RYR1 SATB2 SCARA5 SCN3B SCN4B SCN5A SFRP1 SFRP2 SH3RF3 SHANK3 SIM1 SIM2 SIX1 SIX2 SLC17A7 SLC22A3 SLC25A48 SLC8A3 SLCO4A1 SLPI SMARCD3 SMOC1 SMOC2 SMTNL2 SMUG1 SOBP SOX17 SOX18 SOX7 SPEG SPR SPTB SPTBN4 STARD8 STC2 STK3 SYPL2 SYT7 TACC2 TAFA5 TAL1 TBKBP1 TBX1 TBX15 TBX2 TBX3 TCEA3 TCF15 TCF20 TEAD1 THBD TJP1 TMEM233 TMEM266 TMEM63C TMOD1 TNNI1 TNNI3 TNNT1 TRIM54 TRIM63 TRIM72 TSC22D3 TSHZ3 TSPAN18 TSPAN9 UBE2QL1 VAX2 VGLL2 WNT11 WNT5A WSCD1 ZBTB16 ZBTB7C ZEB2 ZFHX3 ZFHX4 ZIC4 ZNF32 ZNF423 ZNF503 ZSCAN9
Column: NIHMS1653552-supplement-Table_S5.xlsx-Psoas_muscle-TRIAGE
Caption: by these approaches across different tissue types reveals largely non-overlapping gene sets (Figure 4B; **Table S5**)

Genes (407): ABLIM1 ABR ACYP2 ADCY2 ADGRF5 ADGRL2 ADK AFF1 AGAP1 AHNAK AKAP13 AKAP6 AKR1C3 ALPK2 AMD1 ANK1 ANK2 ANK3 ANO10 ANTXR1 AOPEP AOX1 APBB2 APP ARB2A ARHGAP10 ARHGEF3 ARID5B ARMH3 ARPP21 ART3 ASAP1 ASH1L ATE1 ATP8A1 ATXN1 AUTS2 AVEN BABAM2 BBS9 BCAR3 BCAS3 BICC1 BMPR1A BNC2 BTBD9 C1orf21 CACNA2D1 CACNA2D3 CADM2 CALD1 CAMK2D CAMTA1 CAP2 CASQ2 CCDC3 CCDC91 CCNY CD99L2 CDH13 CDH20 CDK14 CDKAL1 CDYL CELF2 CEP112 CERS6 CFAP46 CFAP61 CHCHD3 CLIC4 CLIC5 CMSS1 CMYA5 COBL COL15A1 COL18A1 COL4A1 COL4A2 COMMD1 COTL1 CPAMD8 CPE CPQ CRIM1 CRISPLD2 CTNNA3 CTNNBL1 CWC27 DENND1A DEPTOR DIAPH2 DIS3L2 DLC1 DLGAP4 DMD DNAJC1 DOCK1 DOCK9 DPYSL2 DST DTNA DYM DYNC1I1 EBF1 EBF2 ECE1 ECPAS EGFLAM EHBP1 EIF2B3 EIF4E3 EIF4G3 ENOX2 EPB41 EPHB1 ERC1 EXOC4 EXOC6B EXT1 EYA2 EYA4 F13A1 FAF1 FARP1 FARS2 FBLN2 FBLN5 FBN1 FBXL17 FBXL7 FCHSD2 FGF13 FHIP1A FHL1 FHOD3 FILIP1 FKBP5 FLT1 FNDC3B FOCAD FOXN3 FOXP1 FRMD3 FTO GALNT18 GBE1 GCOM1 GFRA1 GHR GNAL GNAQ GNAS GPHN GRK5 GSK3B GTF2F2 HK1 HMCN2 HMGB1 HSP90AA1 HSPA12A IGFBP7 IGSF11 IMMP2L INPP4B ITFG1 ITGA8 ITPR1 JAK1 KANK1 KCNMA1 KCNQ5 KHDRBS3 KIAA1217 KIAA1671 KIF13A KIF16B KMT2C LAMA2 LAMB1 LARGE1 LDB2 LDLRAD3 LGR5 LHFPL6 LIMCH1 LMO7 LPAR1 LPP LTBP1 MACF1 MAN1A1 MAP4 MAP4K4 MAPKAP1 MAST2 MAST4 MBNL2 MCC ME1 MED13L MICU1 MITF MKLN1 MLIP MPP7 MSC MSI2 MSRB3 MYBPC1 MYBPC2 MYH11 MYH14 MYH6 MYO10 MYO18B MYO1D MYOM1 MYPN NBAS NBPF20 NEB NEDD4 NEDD4L NEDD9 NEO1 NEURL1 NFIA NFIB NID1 NR2F2 NRAP NSMCE2 OSBPL1A OSBPL6 OXR1 PALLD PALM2AKAP2 PAM PARD3 PATJ PAX7 PBX3 PCCA PCDH9 PCDHGA1 PCDHGA10 PCDHGA2 PCDHGA3 PCDHGA5 PCDHGA6 PCDHGA7 PCDHGA8 PCDHGB1 PCDHGB2 PCDHGB4 PCDHGB6 PCDHGB7 PDE4B PDE4D PDE4DIP PDLIM5 PDSS2 PDZD2 PDZRN3 PEBP4 PHKB PID1 PITPNC1 PLCL1 PLXDC2 PPARGC1A PPM1L PPP1R12B PPP1R14C PRKAG2 PRKAR1A PRKCA PRKCE PRKCQ PRKG1 PRKN PSMA1 PTK2 PTPRB PTPRG PTPRM PXDN R3HDM2 RALGAPA2 RARB RBFOX1 RBFOX2 RCAN2 RERE RETREG1 RGS5 RHOU RIPOR2 RNF103-CHMP3 RNF220 RNGTT ROBO1 RORA RSRC1 RTN4 RUNX1 RYR1 SASH1 SCAPER SCARA5 SCFD2 SCHIP1 SCOC SEMA3C SEMA6D SGCD SGMS1 SH3RF2 SKAP2 SLC16A10 SLC24A3 SLC25A26 SLC38A1 SLC39A11 SMARCC1 SMOC2 SMPX SND1 SNRPN SNX29 SORBS1 SPATS2L SPIDR SPIRE1 SPOCK1 SRPK2 SRPX SSH2 STAG1 STARD13 STAU2 STIM1 STK39 STX8 SUCLG2 SULF2 SVIL SYNE2 SYNPO2 TAB2 TACC1 TAF3 TAFA5 TANGO6 TBC1D1 TBC1D16 TBC1D22A TBC1D4 TBC1D5 TBL1X TBX15 TCF4 TEAD1 TEK TENM3 TGFBR3 THRB TIMM23B TIMP3 TJP1 TMEM117 TMEM63C TMTC1 TNIK TNNT1 TNS3 TPM4 TRDN TRIM44 TSPAN18 TTN TXNRD1 TYW1 UBASH3B UBE2E2 UBR3 UMAD1 USP32 USP34 UTRN UVRAG VCL VIT VTI1A VWA8 VWF WWOX XIRP2 ZBTB38 ZFAND3 ZFPM2 ZFYVE9 ZNF106 ZNF32 ZNF385B
Column: NIHMS1653552-supplement-Table_S5.xlsx-Psoas_muscle-FH
Caption: by these approaches across different tissue types reveals largely non-overlapping gene sets (Figure 4B; **Table S5**)

Genes (386): ABLIM2 ACACB ACSS1 ACTN2 ACTN4 ADCY2 ADHFE1 ADPRHL1 ADSS1 AGER AGMAT AHDC1 AHNAK AKAP1 ALDOA ALPK2 ALPK3 AMOTL1 AMPD1 ANKRD10 ANKRD9 ANXA11 APOBEC2 ARID1A ARID5B ARL6IP5 ARRDC2 ASB15 ASB2 ATOH8 ATP1A2 ATP1B1 AXIN2 AZIN1 B4GALT1 BAG3 BCAR1 BCL2L1 BCL6 BCL9L BEND6 BHLHE40 BHLHE41 BIN1 BRD2 BRI3 CACNA1S CACNB1 CALM1 CAP2 CARM1 CASZ1 CCDC69 CEBPD CENPT CFLAR CISH CKM CLIC5 CLIP1 CLTCL1 CMBL COLQ CPEB2 CROCC CSRNP1 CTBP2 CTDSP1 CTDSP2 CUEDC1 CUX1 CXXC5 DAB2IP DAG1 DAPK2 DDIT3 DES DGKD DHRS3 DHRS7 DLGAP4 DMPK DNAJB12 DNAJB5 DPT DRC8 DUSP1 DUSP10 DYRK1A DYSF EAPP EEF1A2 EEF2K EGFLAM EGFR EGLN1 EPS15L1 ERF ERGIC1 FABP3 FAM78A FAM89B FBXO31 FBXO32 FEM1A FEM1B FHL1 FHOD1 FKBP5 FLNC FOS FOSB FOSL2 FOXO3 FSD2 FYCO1 GAPDH GLOD4 GLRX GPRC5C GRB10 GTF2IRD1 GYG1 H3-3B H6PD HADH HDAC5 HDGF HES1 HHATL HIPK2 HIVEP2 HNRNPF HOMEZ HOXA5 HOXC9 HPN HSPA1A HSPB7 HSPB8 HSPG2 IDI2 IFFO1 IL6R IMPA2 ING1 IP6K3 IRF2BP2 IRS1 ITGA7 ITGB6 ITPKB JARID2 JDP2 JPH1 JPH2 JUN JUNB KANK1 KCNN3 KDM6B KLF13 KLF6 KLF9 KLHL21 KLHL30 KLHL38 LDB3 LMCD1 LMNA LPP LRRC14B LRRC30 LRRC43 LRRFIP1 LY86 LYL1 LZTS2 MAF MAFA MAFK MAP2K3 MAP2K6 MAP7D1 MAPKAPK2 MATCAP2 MB MBP MCFD2 MEF2C MEF2D MGAT1 MIDN MKNK2 MLXIP MLYCD MN1 MNT MPRIP MT1X MT2A MTTP MTUS1 MYL12A MYLK2 MYLK4 MYO18A MYO18B MYOD1 MYOM2 MYOT MYOZ1 MYPN NDUFB7 NFE2L1 NFIB NFIC NFIX NINJ2 NNAT NOL3 NOTCH2 NR1D1 NR2F2 NR3C1 NR4A2 NRAP NTSR2 NUAK1 OBSCN PACSIN3 PADI2 PARVB PBX1 PCBP1 PDE4DIP PDGFB PDK2 PDLIM3 PDLIM5 PEBP4 PFKFB3 PFKM PFN1 PIM3 PITX2 PKD1 PKDCC PKIG PLEC PLEKHF1 PMP22 PNMT POLR2J POPDC2 PPARGC1A PPARGC1B PPP1R3B PPP2R1B PRKAG3 PRRX1 PTGR3 PTMA PTP4A3 PXN RALGDS RAMP1 RARA RASA2 RASA4 RASGRP3 RBFOX1 RBFOX2 RBM20 RBM24 RBM38 RGMA RHOBTB1 RHOQ RNF122 RNF157 RREB1 RRN3 RUSC2 RXRA SCARB2 SCHIP1 SCN4A SDC4 SEC14L1 SERTAD1 SETBP1 SHISA4 SIM1 SIN3A SIX1 SLC25A25 SLC25A45 SLC38A6 SLC7A2 SMAD3 SMARCA2 SMTNL2 SNN SNTA1 SNX21 SORBS1 SORBS3 SORT1 SPATA24 SPEN SPRY1 SPTB SQSTM1 SRA1 SREBF1 SRL ST3GAL1 STIM1 STK11 STK40 SYNPO SYNPO2 TACC2 TARBP1 TBC1D8 TBX15 TEAD1 TEAD4 TEF TFEB TGIF1 THRA THRAP3 TMEM11 TMEM140 TMEM233 TMOD1 TNIP1 TNRC18 TNS1 TOB1 TOM1 TPCN1 TPPP2 TRAF3IP2 TRAK1 TRAPPC9 TRIB1 TRIM55 TRIM63 TRIM8 TSC22D3 TSPAN15 TUBA8 TUSC2 TXLNB UBAC1 UBE2G1 USP2 VAMP2 VDAC1 VEGFA VGLL2 WDR81 YBX2 YPEL2 YWHAZ ZBTB16 ZBTB4 ZBTB7A ZBTB7B ZC3H4 ZCCHC2 ZCCHC24 ZEB2 ZFHX3 ZFHX4 ZFP36 ZFP36L1 ZFP36L2 ZHX2 ZMIZ1 ZMYND8 ZNF423 ZNF843
Column: NIHMS1653552-supplement-Table_S5.xlsx-Psoas_muscle-SE
Caption: by these approaches across different tissue types reveals largely non-overlapping gene sets (Figure 4B; **Table S5**)

Genes (409): ABLIM1 ABLIM3 ACTG1 ADAMTS1 ADAMTS5 ADGRF5 AFF1 AKAP13 ALDH1A1 AMD1 ANAPC10 ANXA2R ANXA5 AOX1 ARF1 ARHGEF2 ARID1A ARID1B ARID5B ARL6IP5 ARPP21 ARRDC2 ASB5 ATOSA ATP2A2 AZI2 B4GALT5 BAG3 BAZ2A BCL3 BCL6 BCLAF1 BHLHE40 BICC1 BRD2 C6orf62 CALM2 CAV1 CAVIN2 CBX5 CCNL1 CCNY CD164 CD36 CD59 CELF2 CFLAR CHD2 CIAO2A CITED2 CLEC14A CLK1 CNBP COL4A1 COL6A3 COPS5 COQ8B CORO1C CPEB4 CSMD3 CTBP2 CTNNB1 CTNND1 CYP1B1 DCN DDIT3 DDX3X DEXI DGKD DHX29 DLC1 DLL4 DMD DNAJB4 DNAJC5G DUSP5 EBF2 EBF3 EDNRB EGFL7 EIF5A ELAVL2 ELF1 EPAS1 ERRFI1 ETF1 ETS1 ETS2 EXOC8 FAT1 FBXO32 FEM1C FHL1 FILIP1L FKBP5 FLI1 FLRT2 FMO2 FNIP2 FOSL2 FOXO1 FOXO3 FOXP2 FZD4 GAD1 GASK1B GATA2 GATA3 GATA6 GIMAP7 GLUL GNAL GNAS GOLIM4 GPBP1 GSK3B GSTO1 HAPSTR1 HES1 HIPK3 HNRNPA2B1 HNRNPA3 HNRNPD HNRNPH1 HNRNPH3 HOXA9 HOXB4 HOXC10 HOXC5 HSPA8 ID2 IFI16 IFITM1 IFNGR1 IGF1R IL6ST IP6K3 IRGM IRS1 IRS2 IRX5 ISL1 ITGA5 ITGA7 ITPKB ITPRIP KANSL1 KIAA0408 KLF10 KLF4 KLF7 KLF9 KLHL21 KLHL41 KLHL7 KTN1 LAMB1 LAMC1 LARP1 LEMD3 LHFPL6 LIFR LMNA LMO4 LPAR1 LPXN LRFN5 LUC7L3 MAF MAN1A1 MAP2K6 MAP4K3 MAST4 MAT2B MATR3 MBNL1 MBNL2 MCF2L2 MEF2C MEF2D MEIS1 MET METTL23 MIEF1 MORC2 MORF4L1 MPRIP MSN MTUS1 MYC MYF6 MYL12A MYLIP MYLK4 MYOT MYPN NAA50 NABP1 NCOA5 NDUFV2 NEB NEDD9 NFE2L1 NFIA NFIB NID1 NIT1 NNAT NNMT NR2F1 NR2F2 NR3C1 NR3C2 NRIP1 NRP1 NUDT4 OBSCN ONECUT2 OTX1 PALMD PAX6 PAX7 PBX1 PCDH17 PDE4D PDE4DIP PDGFRA PDGFRB PDK4 PDLIM5 PFKM PFN2 PHC2 PIK3R3 PLEC PLPP3 PMP22 POLR3GL PPFIA3 PPM1A PPM1L PPP1CB PPP1R3A PPP2CB PPTC7 PRP4K PTBP1 PTEN PTGER4 PTGR3 PTP4A2 PTPN1 PTPN12 PTPRB PTPRG QKI RAB7A RAD23B RALGPS2 RALY RAP2A RAP2B RB1CC1 RBBP6 RBM24 RBM26 RBMS3 RGCC RGMB RHOF RND3 RNF167 RTN4 RUNX1 S1PR1 SALL1 SCAF11 SEC14L1 SFPQ SGK1 SIX1 SKI SKIL SLC19A2 SLC38A2 SNX5 SOBP SOD2 SORT1 SOX17 SPARCL1 SPRY1 SREK1 SRSF3 SSR3 STK3 SUSD6 SVIL TAF7 TBX15 TBX2 TCF4 TCHH TFAP2A TGFB2 TGFBR2 TGIF1 TIPARP TJP1 TLCD2 TLE1 TLE3 TMEM233 TMSB4X TMT1A TNFAIP3 TNRC18 TNS1 TNS2 TPM1 TRA2B TRIB2 TRIM45 TRIM8 TRPS1 TSC22D1 TSC22D2 TTN UBAP2L UBE2D1 UBE2D3 UCK2 UGP2 USP2 USP54 VAPA VEZF1 VGLL2 WDFY2 WDR87 WNK1 WTAP XBP1 YBX1 YBX3 YOD1 YWHAZ YY1 ZBTB16 ZBTB41 ZBTB7A ZEB2 ZFAND5 ZFHX3 ZFHX4 ZFP3 ZFP36 ZFP36L1 ZFP36L2 ZFP37 ZFP90 ZNF121 ZNF134 ZNF136 ZNF14 ZNF140 ZNF180 ZNF184 ZNF222 ZNF226 ZNF26 ZNF266 ZNF274 ZNF32 ZNF345 ZNF354B ZNF354C ZNF37A ZNF382 ZNF383 ZNF420 ZNF432 ZNF462 ZNF470 ZNF480 ZNF510 ZNF514 ZNF528 ZNF529 ZNF557 ZNF558 ZNF559 ZNF560 ZNF562 ZNF571 ZNF578 ZNF583 ZNF605 ZNF606 ZNF610 ZNF613 ZNF615 ZNF622 ZNF677 ZNF75A ZNF772 ZNF790 ZNF84 ZNF844
Column: NIHMS1653552-supplement-Table_S5.xlsx-Psoas_muscle-H3K4me3
Caption: by these approaches across different tissue types reveals largely non-overlapping gene sets (Figure 4B; **Table S5**)

Genes (946): ABCC3 ABCC8 ABCG1 ABLIM2 ABLIM3 ABR ACE ACKR1 ACOXL ACSS1 ACTR5 ADAM33 ADAMTS2 ADAMTS8 ADAMTSL2 ADARB2 ADCY4 ADCY5 ADGRB1 ADORA1 ADRA1B ADRA1D ADRA2C ADRB1 AFAP1L1 AFF3 AGAP2 AGRN AK8 ALDH1A2 ALDH1A3 ALOX15 ALOX15B ALPL ALS2CL AMMECR1 AMN ANK1 ANKRD1 ANKRD29 ANO1 ANO2 ANP32B ANTXR1 APLN AQP5 AQP9 ARB2A ARC ARFGEF3 ARHGAP29 ARHGAP40 ARHGAP6 ARHGAP8 ARHGAP9 ARHGEF12 ARHGEF38 ARHGEF7 ARX ASCL1 ASCL2 ASS1 ATOH8 ATP2C2 ATP6AP2 ATP6V1B1 AUTS2 AZGP1 B4GALNT3 BAMBI BARX2 BCL11A BCL11B BCOR BDNF BGN BHLHE41 BICDL2 BMI1 BMP3 BMP4 BMP6 BMP7 BNC1 BPIFA1 BPIFB1 BTNL9 BUB3 C11orf96 C14orf132 C1QA C1QB C1QC C1QL1 C1QTNF1 C1orf116 CA4 CACNA1C CACNA1D CACNA1H CACNA1I CACNA2D2 CACNA2D3 CACNA2D4 CACNG4 CACNG6 CADM1 CADM3 CALB2 CALCA CALCOCO1 CAMK2N1 CAMTA1 CAPN13 CAPN9 CAPSL CASZ1 CAV1 CAVIN3 CBFA2T3 CBS CBX2 CBX4 CBX8 CCBE1 CCDC33 CCDC8 CCDC85A CCM2L CCND1 CCNO CD1D CD300A CD300E CD40 CD6 CD8A CDC20B CDC50B CDH22 CDH23 CDH5 CDK18 CDKN2A CEACAM21 CEACAM5 CEACAM6 CEBPA CELF2 CELF4 CELSR1 CFAP46 CFAP65 CFAP74 CFAP77 CHRDL1 CHRM1 CHST1 CHST15 CHST8 CIITA CIMAP1B CIMIP1 CIMIP2C CLIC6 CLMP CNR1 CNTFR COL12A1 COL13A1 COL15A1 COL18A1 COL1A1 COL27A1 COL4A1 COL4A2 COL5A1 COL5A3 COL6A3 COLEC12 COMP CORO2B COXFA4L2 CPEB1 CPLX1 CPXM1 CRACDL CREB3L1 CREB5 CRHR1 CRIP2 CRISPLD2 CRLF1 CRMP1 CRTAC1 CRYM CSF2RB CTTN CXCL14 CXCL16 CXCR4 CYP26B1 CYS1 CYTH4 DAB2IP DACT3 DAGLA DDAH1 DES DGKG DIO3 DIPK2B DLG3 DLGAP4 DLL1 DLL4 DLX3 DLX4 DMKN DMRT2 DMRT3 DMTN DNAAF3 DNAH2 DOCK9 DOK7 DPYSL2 DRC5 DSCAML1 DSP DTX1 DUOX1 DUOX2 DUOXA1 DUSP4 DYSF EBF1 EBF2 EBF4 ECE2 EEF1A2 EFCC1 EFNA1 EFNB1 EGFL6 EGFL7 EGFR EGR3 EHBP1 ELFN2 ELN EMILIN2 EML1 EN2 EPAS1 EPB41L3 EPB41L4B EPHA10 EPHB3 EPS8L1 EPS8L2 ERG ERICH2 ESPN ESRP1 ESRRB ETS1 ETV5 EVA1A EVI5L EXOC6 EYA2 F13A1 FAM110D FAM120B FAM167A FAM20A FAM241B FAM89A FBLN1 FBLN2 FBP1 FBRSL1 FBXL16 FBXL8 FCGR2A FFAR4 FGD5 FGF13 FGF9 FGFR3 FGFRL1 FIBCD1 FIGLA FLI1 FLT1 FLT4 FMNL1 FMOD FN1 FOXA1 FOXA2 FOXC1 FOXC2 FOXD2 FOXE1 FOXF2 FOXJ1 FOXL1 FOXP4 FOXQ1 FRMD4A FXYD6 FZD10 GABBR2 GADD45G GALNT18 GALNT9 GATA2 GATA3 GATA4 GATA5 GATA6 GDF6 GFI1 GFI1B GFRA1 GFRA2 GIMAP5 GLI3 GMDS GNAS GP1BB GPC3 GPC4 GPM6B GPR153 GPR4 GPRIN2 GPX8 GRID1 GRIK4 GRIN1 GRP GSN GUCY2D H2AC25 HAND1 HAND2 HAPLN2 HAS1 HAUS7 HCK HDAC8 HELT HES1 HES2 HES4 HEY2 HEYL HHEX HLA-B HLA-DOA HLA-DQA2 HLA-DQB2 HLA-G HLF HLX HMCN2 HOPX HOXA10 HOXA3 HOXA5 HOXA7 HOXB3 HOXB4 HOXB5 HOXB6 HOXC4 HOXC5 HOXC9 HOXD1 HOXD3 HOXD8 HOXD9 HS3ST3B1 HS3ST6 HSF4 HSPA12A HSPA12B HTRA1 ICAM5 IDUA IFITM10 IGF2 IGFBP5 IGSF21 IGSF9B IHH IKZF1 IKZF3 IL20RA INHBB INPPL1 INS-IGF2 INSYN1 IQSEC1 IQSEC2 IQSEC3 IRF4 IRF5 IRF8 IRX1 IRX2 IRX3 IRX5 IRX6 ISL2 ISLR2 ITGA11 ITGA9 ITGB2 JCAD JPH2 KALRN KANK3 KAZN KCNA5 KCNAB2 KCNC3 KCND3 KCNH3 KCNIP1 KCNJ5 KCNK13 KCNK17 KCNK3 KCNMA1 KCNQ1 KCNQ3 KDELR3 KIAA1217 KIF19 KIF26A KIRREL1 KLHL29 KLK10 KNDC1 KRT17 KRT19 KRT7 L1CAM LAD1 LAMA3 LAMB1 LAMC1 LAMC3 LAYN LEF1 LGI3 LGR6 LHFPL6 LHX6 LHX9 LIFR LIMS2 LINGO1 LMF1 LMO2 LMO3 LMTK1 LMX1B LONRF3 LPIN1 LRMDA LRRC32 LRRC4B LRRC71 LRRN2 LSP1 LTBP4 LTF LY6H MACROD1 MAFB MAL MAP1B MAP6 MARCO MAST4 MCF2L MCIDAS MCTP1 MDFI MDGA1 MECOM MEGF6 MEIS1 MEIS2 MEIS3 METAP1D MFNG MKX MLPH MLXIPL MMEL1 MMP25 MMP9 MN1 MNX1 MORN5 MPZL2 MS4A15 MSC MSX1 MSX2 MT1A MT1E MT1F MT1G MT1H MT1M MT1X MT2A MTHFSD MTMR9 MUC4 MUC5B MUCL3 MXI1 MYH11 MYH14 MYO5B NAV2 NBPF20 NCF4 NCKAP1L NDNF NDRG4 NECTIN1 NES NFAM1 NFASC NFATC1 NFATC2 NFIA NFIB NFIC NFIX NGFR NHSL2 NICOL1 NKD2 NKX2-1 NKX2-8 NKX3-1 NOS1 NOS3 NOVA2 NPNT NPTX1 NPTX2 NR2F1 NR2F2 NR4A2 NR5A2 NRG2 NRGN NRN1 NRP2 NTF3 NTF4 NTN1 NTNG2 NTRK1 NTRK3 OAF OBSCN OCA2 OLFM1 OLFM2 OLIG1 OSR1 OSR2 OTX1 OVOL1 OVOL2 PAK6 PALM2AKAP2 PANK4 PAPPA PARVG PAX8 PAX9 PCDH1 PCDHA1 PCDHA2 PCDHA3 PCDHA4 PCDHA5 PCDHA6 PCDHGA1 PCDHGA10 PCDHGA11 PCDHGA12 PCDHGA2 PCDHGA3 PCDHGA5 PCDHGA6 PCDHGA7 PCDHGA8 PCDHGB1 PCDHGB2 PCDHGB4 PCDHGB6 PCDHGB7 PCDHGC3 PCDHGC4 PCSK2 PCSK9 PDE1B PDE1C PDE2A PDE4A PDE4C PDGFB PDGFRA PDIA6 PDLIM3 PDZK1IP1 PEAR1 PEBP4 PGM5 PHACTR1 PHACTR3 PIEZO1 PIGR PIK3R5 PITPNM3 PKD2L1 PKNOX2 PKP1 PLAGL1 PLCB2 PLCE1 PLCH2 PLEKHA6 PLPP2 PLS3 PLXNA2 PLXNA4 PLXNC1 PMP22 PNMA2 PODN POLG POU2F2 POU2F3 PPIE PPP1R14C PPP1R1B PRDM16 PRDM6 PRDM8 PREX1 PRICKLE1 PRKAG1 PRKAG2 PRKCZ PROK2 PROX1 PRR15 PRR5-ARHGAP8 PRRX1 PRRX2 PRSS16 PRSS22 PTGIS PTH1R PTP4A3 PTPN3 PTPRN2 PTPRS PVALB QSOX2 RAB11FIP4 RAB37 RAC2 RAET1G RAI1 RAI2 RAMP3 RANBP17 RAP1GAP RAP1GAP2 RASAL3 RASGEF1A RASGRF1 RBBP7 RBBP8NL RBFOX3 RBM10 REEP1 REPS2 RETN RGCC RGMA RHOU RHPN1 RIMS4 RING1 RIPK3 RIPK4 RIPOR1 RNF128 RNF220 ROBO3 ROR2 RORA RPF1 RSPO1 RSPO3 RSPO4 RSRC1 RTN4RL1 RTN4RL2 RUNX1 RUNX3 RXRG S100A8 S100A9 SAMD11 SAMD5 SATB2 SCAND3 SCARA5 SCARF2 SCD5 SCGB3A1 SCN4B SCNN1B SCNN1G SCRG1 SCTR SCUBE1 SCUBE3 SDC1 SDC3 SDK2 SEC11C SEC14L4 SECTM1 SEMA5B SERTAD4 SFRP1 SFRP2 SFTPC SFTPD SGPP2 SH2D3C SH3RF3 SHANK2 SHANK3 SHE SHH SHROOM1 SHROOM3 SHROOM4 SHTN1 SIX1 SIX2 SKAP1 SKAP2 SKOR1 SLC12A7 SLC17A7 SLC17A9 SLC18A2 SLC22A3 SLC26A9 SLC60A1 SLC6A1 SLC6A12 SLC6A20 SLC6A3 SLC6A4 SLC9A3 SLCO2A1 SLCO4A1 SLFN11 SLFN12L SLFN13 SLIT1 SLIT3 SLPI SMARCD3 SMOC2 SMPD3 SMUG1 SOBP SORCS2 SOX17 SOX18 SOX2 SOX7 SOX9 SP5 SP6 SPAG6 SPEG SPNS2 SPON2 SPR SPRY4 SREBF2 SRPX ST14 STARD8 STC2 STK26 STK3 STK32C SULF2 SYBU SYNDIG1L SYPL2 SYT15 SYT7 TACC1 TACC2 TACSTD2 TAFA5 TAL1 TAP1 TBC1D16 TBKBP1 TBX1 TBX15 TBX18 TBX2 TBX21 TBX3 TBX4 TBX5 TCEA2 TCEA3 TCF20 TCF21 TDRD10 TEAD1 TEKT1 TESC TFAP2A TFAP2C TFCP2L1 TGFA THBD TIPE3 TJP1 TLE2 TMC5 TMED3 TMEM163 TMEM164 TMEM176B TMEM54 TMPRSS2 TMPRSS6 TNC TNFRSF1B TNNI3 TNNT1 TNNT2 TNRC18 TNS3 TNXB TOX2 TP73 TPPP3 TPSD1 TRIM29 TRIM36 TROAP TSC22D3 TSHZ3 TSNARE1 TSPAN11 TSPAN18 TSPAN7 TSPAN9 TTC28 TTC6 TTLL10 TTLL6 TWIST1 TWIST2 TYMP UBD UBXN10 ULBP1 ULBP2 UNC5A UNC5B VAX2 VCAN VDR VENTX VIPR1 VSIG2 VSTM2L VWA2 VWF WDFY4 WFDC1 WFDC2 WIF1 WLS WNT10A WNT11 WNT2B WNT3 WNT3A WNT4 WNT5A WNT7A WNT7B WNT9B WSCD1 WT1 WWTR1 XKR6 YAP1 ZBTB16 ZBTB7C ZEB2 ZFHX3 ZFYVE28 ZMIZ1 ZMYND15 ZNF32 ZNF385B ZNF423 ZNF467 ZNF503 ZNRF3 ZSCAN9
Column: NIHMS1653552-supplement-Table_S5.xlsx-Lung-TRIAGE
Caption: by these approaches across different tissue types reveals largely non-overlapping gene sets (Figure 4B; **Table S5**)

Genes (951): ABCB7 ABCC8 ABCD1 ABI3BP ABLIM1 ABR ACOT9 ACOXL ACSL4 ACTG2 ACYP2 ADAMTS2 ADAP1 ADARB1 ADGRD1 ADGRL2 ADK AFAP1L1 AFF3 AGAP1 AIFM1 AIG1 AK7 AKAP12 ALCAM ALDH1A3 ALG13 ALOX5 ALOX5AP ALPL AMMECR1 ANK3 ANKRD29 ANKRD6 ANO10 ANO2 ANOS1 ANTXR1 ANXA4 AOAH AOX1 APBB1IP APBB2 APOO APOOL AQP9 ARFGEF3 ARHGAP24 ARHGAP39 ARHGAP4 ARHGAP44 ARHGAP6 ARHGAP8 ARHGEF10L ARHGEF28 ARHGEF3 ARHGEF38 ARHGEF6 ARHGEF7 ARHGEF9 ARMCX4 ASAP1 ASPH ASRGL1 ATF3 ATG4A ATP10A ATP13A4 ATP2C2 ATP6AP2 ATP7A ATRX AUTS2 B4GALNT3 BANK1 BASP1 BCAP31 BCAS4 BCAT1 BCLAF3 BCOR BGN BICC1 BICDL1 BMERB1 BMP6 BMPER BMPR1A BMPR1B BPIFB1 BRCC3 BRWD3 BTBD9 BTK BTNL9 C1QB C1orf21 C3 C4BPA C7 CACHD1 CACNA1C CACNA1D CACNA1H CACNA2D2 CACNA2D3 CACNB2 CACNG4 CADM1 CADPS2 CALB2 CALD1 CAMK1D CAMKMT CAMTA1 CAP2 CAPN13 CAPN8 CAPN9 CAPSL CARD11 CARMIL1 CASK CBFA2T3 CCBE1 CCDC141 CCDC170 CCDC3 CCDC60 CCDC85A CCNY CD163 CD53 CD86 CD99L2 CDCP1 CDH1 CDH11 CDH13 CDH23 CDH3 CDHR3 CDKAL1 CDKL5 CEACAM6 CELF2 CELSR1 CENPW CEP112 CERS6 CES1 CFAP221 CFAP46 CFAP77 CFAP95 CFDP1 CFTR CGN CGNL1 CHCHD3 CHCHD6 CHM CHRDL1 CHST9 CIT CLCN4 CLCN5 CLIC2 CLIC5 CLIC6 CLIP4 CLMN CLMP CNTN6 COBL COL13A1 COL14A1 COL15A1 COL16A1 COL18A1 COL27A1 COL4A1 COL4A2 COL4A3 COL4A4 COL4A5 COL5A1 COL5A3 COL6A2 COL6A3 COL8A1 COLEC12 CORO2B CPB2 CPE CPM CPQ CPVL CPXM2 CRACDL CREB3L1 CREB5 CRIM1 CRISPLD2 CRTAC1 CRYL1 CRYM CSF2RA CSGALNACT1 CTPS2 CUL4B CXADR CYBB CYFIP2 CYP2B6 CYP4X1 CYYR1 DAAM2 DAB2IP DAPK1 DCDC2 DDAH1 DENND1A DENND2A DEPTOR DES DGKG DIAPH2 DIPK2B DLC1 DLG3 DLGAP4 DMBT1 DMD DNAH5 DOCK1 DOCK10 DOCK11 DOCK2 DOCK5 DOCK8 DOCK9 DPP4 DPYD DPYSL2 DPYSL3 DRC11 DSG2 DSP DST DTNA DTNB DUOX1 DUOXA1 DUSP22 DYSF EBF1 EBF4 ECE1 EDIL3 EFHC2 EFHD1 EFNA5 EFNB1 EGFL6 EHBP1 EHF EIF4E3 ELAPOR1 ELF4 ELFN2 ELMO1 ELOVL6 ELP4 ENOX2 EPB41L3 EPB41L4A EPB41L4B EPHB2 EPS8L2 ERG ESRP1 EVA1A EXOC4 EXT1 EYA2 F13A1 F8 FA2H FAAH2 FAM107A FAM107B FAM167A FAM171A1 FAM184A FAM199X FAM20A FANK1 FARP1 FARS2 FBLN1 FBLN2 FBN1 FBXO16 FGFR2 FGGY FHIT FHL1 FLI1 FLNA FLT1 FLT4 FMN1 FMNL2 FN1 FOXN3 FREM2 FRMD4A FRMD6 FRY FYB1 FYB2 FYN G6PD GAB3 GALNT10 GALNT17 GALNT18 GALNT5 GAREM1 GAS7 GATA2 GCNT2 GCOM1 GEMIN8 GFPT2 GK GLB1L2 GLDN GLIS3 GMDS GNA14 GNAS GPC1 GPC3 GPC4 GPM6B GPNMB GPR39 GPRC5A GRHL2 GRIA1 GRIPAP1 GRK3 HAUS7 HCFC1 HCK HDAC6 HDAC8 HECW2 HEXB HHIP HK2 HLF HMGB1 HMGN5 HOPX HPRT1 HSD11B1 HSD17B2 HUWE1 IDS IGBP1 IGF2 IGF2BP2 IGFBP7 IGSF3 IKZF1 IL13RA1 IL20RA IL33R IMMP2L INPP4B INSR INTS6L IQCK IQGAP2 IQSEC1 IQSEC2 IQSEC3 ITGA6 ITGA8 ITGA9 ITGAE ITGAM ITGAX ITGB5 ITGB6 ITGBL1 ITPR1 JADE3 JAM3 JAZF1 JPH1 JPH2 KALRN KANK1 KAZN KCNAB2 KCND3 KCNJ15 KCNK1 KCNQ1 KCNQ3 KCTD1 KDM4C KIAA1217 KIT KLF8 KLHL29 KNDC1 KRT8 KYNU LAD1 LAMA2 LAMA3 LAMB1 LAMB3 LAMC3 LAMP2 LAMP3 LARGE1 LAS1L LCP1 LDB2 LDLRAD3 LHFPL6 LIMCH1 LIPH LMO2 LMO3 LMTK1 LONRF3 LPAR1 LPIN1 LPL LPP LRCH2 LRMDA LRP2 LRRC4B LRRK1 LSAMP LSP1 LTBP1 LY86 LYRM4 LZTFL1 MACROD1 MACROD2 MACROH2A2 MAGED1 MAGI1 MAGI2 MAGT1 MAL MAMDC2 MAMLD1 MAOA MAOB MAP1B MAP2 MAP3K9 MAP7 MAPK4 MARCO MAST4 MB21D2 MBNL3 MCC MCF2L MCTP1 ME3 MECOM MECP2 MED14 MEGF6 MEIS1 MET MGLL MGMT MID1 MID2 MITF MKLN1 MLPH MME MMP2 MOB3B MORC4 MPP1 MPP7 MRC2 MS4A15 MSC MSI2 MSN MSRA MTA3 MTM1 MTMR1 MTUS1 MUC16 MUC4 MYH10 MYH11 MYH14 MYLK MYO1B MYO1D MYO5A MYO5B MYO5C MYOF MYRF NAV2 NBPF20 NCALD NCKAP1L NCKAP5 NCMAP NDRG4 NDUFA10 NEBL NECAB1 NEDD4L NEK11 NELL2 NEO1 NFIB NHS NID1 NIM1K NKD1 NKD2 NLRP1 NLRP2 NOL4L NONO NOTCH3 NOVA2 NPAS2 NR2F1 NR2F2 NRXN3 NSDHL NTN1 NTNG2 NUAK1 NXN OCRL OFD1 OGT OLFM1 OLFM2 OPHN1 OSBPL1A OSBPL3 OTUD5 OVOL2 OXR1 P3H2 PABIR2 PACRG PAK1 PALLD PALM2AKAP2 PAQR5 PARD3 PARD3B PARM1 PARVA PARVB PARVG PATJ PCDHA1 PCDHA10 PCDHA11 PCDHA12 PCDHA13 PCDHA2 PCDHA3 PCDHA4 PCDHA5 PCDHA6 PCDHA7 PCDHA8 PCDHA9 PCDHAC1 PCDHAC2 PCDHGA1 PCDHGA10 PCDHGA11 PCDHGA12 PCDHGA2 PCDHGA3 PCDHGA5 PCDHGA6 PCDHGA7 PCDHGA8 PCDHGB1 PCDHGB2 PCDHGB4 PCDHGB6 PCDHGB7 PCDHGC3 PCOLCE2 PCP4L1 PCSK2 PCSK6 PDE2A PDE4B PDE4C PDE4D PDE4DIP PDGFRA PDHA1 PDIA6 PDK3 PDPN PDZD2 PDZRN3 PEBP4 PES1 PGCKA1 PGK1 PGM5 PHACTR1 PHACTR3 PHF6 PHF8 PHKA2 PHLDB2 PID1 PIEZO2 PIGR PIK3AP1 PIK3R5 PIN4 PIP5K1B PIR PITPNC1 PITPNM3 PKIB PKNOX2 PLA2G7 PLAGL1 PLCB4 PLCE1 PLCG2 PLCH1 PLEKHA6 PLEKHA7 PLEKHG1 PLEKHH2 PLS1 PLS3 POLA1 POU2F3 PPARG PPARGC1A PPARGC1B PPFIBP2 PPL PPP1R14C PPP1R16B PPP1R42 PPP1R9A PRDM16 PRDM6 PREX1 PRKAG2 PRKCA PRKCB PRKCQ PRKCZ PRKG1 PRKX PROM1 PRPS2 PRR5 PRR5-ARHGAP8 PRR5L PRRX1 PRRX2 PRSS23 PSAT1 PSMA1 PTGFRN PTGIS PTN PTPN13 PTPN3 PTPRB PTPRD PTPRG PTPRM PTPRN2 PTPRS PTPRU QTMAN RAB11FIP4 RAB9A RAC2 RADX RAI2 RAP1GAP RAP1GAP2 RAPGEF4 RAPGEF5 RARB RASEF RASGRF1 RBBP7 RBM10 RBM47 RBMS3 RCAN2 REEP1 REPS2 RERG RETREG1 RGL1 RGS5 RHOU RIMS4 RIPK4 RIPOR2 RLIM RNF103-CHMP3 RNF128 RNF220 RNF6 ROBO1 ROR1 ROR2 RORA ROS1 RP2 RPGR RPL36A-HNRNPH2 RRAGB RSPO4 RTN4RL1 RUNX1 RUNX3 S100A8 SASH1 SCARA5 SCD5 SCEL SCFD2 SCHIP1 SCIN SCN1A SCNN1B SCOC SCTR SCUBE1 SDC2 SDK1 SDR16C5 SEMA5A SEMA6D SERGEF SERINC2 SETBP1 SFMBT2 SGK1 SGPP2 SH3BGRL SH3KBP1 SH3PXD2B SH3RF2 SHANK2 SHANK3 SHC3 SHROOM2 SHROOM3 SHROOM4 SHTN1 SIRPA SKAP1 SLC16A2 SLC22A15 SLC22A23 SLC22A3 SLC24A3 SLC25A43 SLC27A2 SLC34A2 SLC39A11 SLC4A4 SLC7A1 SLC7A2 SLC7A5 SLC7A8 SLC8A1 SLC9A6 SLCO2A1 SLCO4A1 SLIT2 SLIT3 SMARCA1 SMARCD3 SMC1A SMOC2 SMS SMYD3 SND1 SNRPN SNX10 SNX29 SNX9 SORBS1 SORBS2 SORCS2 SOX9 SPAG16 SPAG6 SPATA13 SPATA18 SPECC1 SPEG SRPX SRPX2 ST14 ST6GALNAC5 STAC STAG2 STARD13 STARD8 STK26 STK3 STK33 STK39 STON2 STS STX8 STXBP6 SUCLG2 SULF2 SULT2B1 SVEP1 SYK TAB2 TAB3 TACC2 TAF1 TAFA5 TANC2 TBC1D1 TBL1X TBX4 TBX5 TBXAS1 TC2N TCEAL4 TCF4 TEAD1 TEK TFCP2L1 TFE3 TGFA THOC2 THSD4 TIAM1 TIMM23B TIMP3 TJP1 TJP3 TLCD4 TLE1 TLK1 TMC5 TMED3 TMEM163 TMEM164 TMEM47 TMPRSS2 TMTC1 TNC TNIK TOM1L1 TOX TOX2 TRIM2 TRMT2B TRPM2 TSC22D3 TSHZ3 TSNARE1 TSPAN13 TSPAN18 TSPAN7 TSPAN9 TTC28 TXLNG UACA UBA1 UBASH3B UBE2E2 UCK2 UGT1A8 UGT1A9 USP43 USP9X UST VAMP7 VAV1 VBP1 VCAN VEGFD VEPH1 VSIG1 VSIG4 VSTM2L VWA3A VWA3B VWF WASF3 WDFY4 WDR44 WDR45 WIF1 WNT7A WNT7B WSCD1 WWC1 WWC3 WWOX WWTR1 YIPF6 ZBTB7C ZDHHC9 ZMAT1 ZNF185 ZNF32 ZNF385B ZNF503 ZNF75D
Column: NIHMS1653552-supplement-Table_S5.xlsx-Lung-FH
Caption: by these approaches across different tissue types reveals largely non-overlapping gene sets (Figure 4B; **Table S5**)

Paper: PMC7781436 (part 2 of 3)
